Paper: PMC11303062
Source: Rummagene, which extracts columns of genes from supplementary tables. Genes are given as human symbols even where the study used another organism, and not in the table's order.

Column: 2934308.f1.docx-0-Gene
Genes (9): IDO1, BAX, IL10, GAPDH, HAMP, BAK1, LCN1, CASP2, TNFAIP6
